Gene lists read by software from the paper's tables and supplementary files (Rummagene). Names were converted to human gene symbols, whatever the organism studied; row order is not kept.

Genes (14): IL34, IL10, IL27, TNFSF11, IL4, IL5, IL7, IL6, IL18, IL2, IL17A, IL11, TNFRSF11B, IL13
Column: ijms-26-06688.nxml-Table_1-Cytokines

Paper: PMC12294884
